Source: Rummagene, which extracts columns of genes from supplementary tables. Genes are given as human symbols even where the study used another organism, and not in the table's order.

Genes (20): TNFAIP3 IGFBP3 ANKS1B CXCL8 RGS1 EGR1 FOS KIDINS220 KRT8 RPL27 NR4A2 IL1B CD69 TMBIM1 CCR4 CLASRP RGPD3 FFAR1 G0S2 JUN
Column: copd-15-1391.nxml--Gene_Symbol
Caption: most significant circRNAs and mRNAs ranked by FC are summarized in Table 2 and **Table 3**  Ten Most Up-Regulated and Down-Regulated mRNAs in COPD Patients Compared to Normal ControlsKIDINS220ANKS1BCCR4FFAR1RPL27RGPD3KRT8CLASRPTMBIM1IGFBP3FOSCXCL8JUNCD69RGS1IL1BG0S2EGR1NR4A2TNFAIP3

Paper: PMC7305829
